Paper: PMC8748298
Gene lists read by software from the paper's tables and supplementary files (Rummagene). Names were converted to human gene symbols, whatever the organism studied; row order is not kept.

Column: inj-2040376-188-suppl.xlsx-Cervical_injury-injury_section
Caption: DA. In patients with DA, 40% (32 of 80) had a normal BCR response (**Supplementary Material**)
Genes (8): SLC25A5, C4A, CD1A, C6, C7, CD6, C5, C3
